Paper: PMC7131892 (part 199 of 222)
Gene lists read by software from the paper's tables and supplementary files (Rummagene). Names were converted to human gene symbols, whatever the organism studied; row order is not kept.

Column: NIHMS1554664-supplement-Sup_DataSet_6.xlsx-Go_Neuron_MDD-Unnamed_263
Genes (14): ARHGAP8, ARIH2, BMP6, CACNG2, CCNB1, CCSAP, CLCNKB, CPAP, IDO2, KCNU1, ORAI2, PREPL, SETDB1, SPHK1

Column: NIHMS1554664-supplement-Sup_DataSet_6.xlsx-Go_Neuron_MDD-Unnamed_264
Genes (14): ACADSB, ANO9, ARFGAP3, CATSPERZ, FOXC2, GATAD2B, GBA1, GRIN2C, LOXHD1, MZT2B, PRKCA, PTPN22, SPAG17, STAMBPL1

Column: NIHMS1554664-supplement-Sup_DataSet_6.xlsx-Go_Neuron_MDD-Unnamed_265
Genes (14): ADAMTS14, FMN2, GPR4, HAUS1, IARS1, LRP4, MEIS1, PGAM5, PNPLA2, SCN10A, STIM1, TPCN2, VAMP2, WNT7A

Column: NIHMS1554664-supplement-Sup_DataSet_6.xlsx-Go_Neuron_MDD-Unnamed_266
Genes (14): CACNB3, DLX1, ERO1A, GATA2, KCNQ5, POC5, PTPRN2, RGS21, RNF138, SAXO1, SENP7, SLC1A7, SLC26A6, ZC3H12D

Column: NIHMS1554664-supplement-Sup_DataSet_6.xlsx-Go_Neuron_MDD-Unnamed_267
Genes (13): CDH5, CETN3, ELP2, HIBCH, KCNIP4, KIF5A, LRRC38, PLAC8, SHISA8, SLC16A1, TTYH1, USP8, ZFAND2A

Column: NIHMS1554664-supplement-Sup_DataSet_6.xlsx-Go_Neuron_MDD-Unnamed_268
Genes (13): APC, CALHM1, CXCR2, EEF1A1, GFPT1, HNRNPU, MCU, RAD23A, SCNN1D, SETD7, SHISA9, SPPL2A, TRPV3

Column: NIHMS1554664-supplement-Sup_DataSet_6.xlsx-Go_Neuron_MDD-Unnamed_269
Genes (12): APH1B, BEST1, EGFR, HYDIN, KCNT2, MAP3K7, RANBP2, RASA3, SOCS4, TAT, TIAM1, UTS2R

Column: NIHMS1554664-supplement-Sup_DataSet_6.xlsx-Go_Neuron_MDD-Unnamed_270
Genes (13): ADGRB1, AGAP2, CABP1, CDCA5, COPS4, DDO, GRIN2B, HTR3E, KCNJ4, MEX3D, RAB11FIP1, SLC30A7, SPMIP4

Column: NIHMS1554664-supplement-Sup_DataSet_6.xlsx-Go_Neuron_MDD-Unnamed_271
Genes (12): AP3S2, CCBE1, CEP112, CKMT1A, ENPEP, GHRL, HTR3D, KCNJ9, KCNV2, MICAL1, PRDM14, TMEM259

Column: NIHMS1554664-supplement-Sup_DataSet_6.xlsx-Go_Neuron_MDD-Unnamed_272
Genes (12): BORA, CACNA1D, CASP6, CCR3, CCSAP, CKMT1B, CLCNKA, DRC1, NOTCH1, RGMA, SCN11A, SLC9C2

Column: NIHMS1554664-supplement-Sup_DataSet_6.xlsx-Go_Neuron_MDD-Unnamed_273
Genes (12): C1RL, CAV3, CFAP251, DGKI, HOGA1, KCNG4, KCNK18, LRRC52, PRKD1, SPRY2, TSEN2, ZEB1

Column: NIHMS1554664-supplement-Sup_DataSet_6.xlsx-Go_Neuron_MDD-Unnamed_274
Genes (12): ACY1, BRAF, DHH, DNAH3, KCNF1, POLR3A, PTTG1IP, SCNN1B, SLC16A1, SPDYE1, TPCN1, WT1

Column: NIHMS1554664-supplement-Sup_DataSet_6.xlsx-Go_Neuron_MDD-Unnamed_275
Genes (12): CELA1, CIB1, KCNAB1, KCNB1, KCNJ3, NFS1, PPP1R9A, RAC1, TBK1, VAX1, VPS37A, ZACN

Column: NIHMS1554664-supplement-Sup_DataSet_6.xlsx-Go_Neuron_MDD-Unnamed_276
Genes (12): ADAM21, DMTN, HGS, KCNJ11, KCNK9, MARS2, NIPAL1, PPP1R9A, PRKD1, SRSF1, SSRP1, TBC1D31

Column: NIHMS1554664-supplement-Sup_DataSet_6.xlsx-Go_Neuron_MDD-Unnamed_277
Genes (12): ATP1A1, BCKDHA, EPB41, FAF1, GABRD, MTA2, SASS6, SCN9A, SP1, SYNJ1, TBR1, WDR20

Column: NIHMS1554664-supplement-Sup_DataSet_6.xlsx-Go_Neuron_MDD-Unnamed_278
Genes (11): CLIC4, GATA4, GIP, HMGA2, HSF1, ITGB2, P2RX2, SKI, SLC6A20, THBS2, USP3

Column: NIHMS1554664-supplement-Sup_DataSet_6.xlsx-Go_Neuron_MDD-Unnamed_279
Genes (12): ADAMTS17, CALM3, CDK9, CHRNA5, CLCN1, EYA3, FOXO1, GPSM1, GRIK3, PRKN, PRODH2, SEMA4A

Column: NIHMS1554664-supplement-Sup_DataSet_6.xlsx-Go_Neuron_MDD-Unnamed_280
Genes (12): DAB2IP, GPHRB, INS, KALRN, KCNAB3, PCSK6, RAPGEF6, SLC9B1, SPTBN4, TCF4, THRB, ZFP36L1

Column: NIHMS1554664-supplement-Sup_DataSet_6.xlsx-Go_Neuron_MDD-Unnamed_281
Genes (12): BRSK1, CALM3, CATSPER4, CHRNB1, FDXACB1, FURIN, KNCN, MSGN1, NF1, SLC9B2, STXBP1, YTHDF3

Column: NIHMS1554664-supplement-Sup_DataSet_6.xlsx-Go_Neuron_MDD-Unnamed_282
Genes (11): C5AR1, CCDC28B, CDK5RAP2, CNGB3, FBLIM1, IRS2, NCAPD3, RYR1, SEC11A, SLC6A18, UBE2Q1

Column: NIHMS1554664-supplement-Sup_DataSet_6.xlsx-Go_Neuron_MDD-Unnamed_283
Genes (11): CACNA1H, CAPN2, DENND5B, DLL1, GRIK2, HCRT, POU4F2, SPATC1L, STX17, TPCN1, UQCRC2

Column: NIHMS1554664-supplement-Sup_DataSet_6.xlsx-Go_Neuron_MDD-Unnamed_284
Genes (12): ADAMTS18, CFAP221, FLI1, HCN1, MAP3K3, PCNT, POLG2, PPARA, RPS6, SLC26A5, SSTR5, TRPV1

Column: NIHMS1554664-supplement-Sup_DataSet_6.xlsx-Go_Neuron_MDD-Unnamed_285
Genes (12): ARRB1, BBS5, BEND6, CCDC116, CHRNG, ENTPD5, GATC, KCNK5, KCNS3, LRP5, MBTPS1, SYNJ2BP

Column: NIHMS1554664-supplement-Sup_DataSet_6.xlsx-Go_Neuron_MDD-Unnamed_286
Genes (12): AARSD1, ADAM10, CCNF, CTRL, EMP2, LRRC8E, NANOS3, NEUROD1, POU4F1, SCN8A, SLC13A4, TRIM46

Column: NIHMS1554664-supplement-Sup_DataSet_6.xlsx-Go_Neuron_MDD-Unnamed_287
Genes (11): CLASP2, DPEP3, KCNMB2, KCNMB3, KIF11, MAPKAPK2, NANOS2, RIT2, SLC30A8, TNFSF12, VSNL1

Column: NIHMS1554664-supplement-Sup_DataSet_6.xlsx-Go_Neuron_MDD-Unnamed_288
Genes (11): AQP1, CACNA1E, CIRSR, DISC1, HHEX, INHBB, KCNG3, KCNV1, NPEPPS, SPTA1, SUMO2

Column: NIHMS1554664-supplement-Sup_DataSet_6.xlsx-Go_Neuron_MDD-Unnamed_289
Genes (11): BBS5, CCKAR, CCT8L2, ECSCR, FABP1, GRIK1, ITGAV, NANOS1, RAD17, SCRN2, SLC4A2

Column: NIHMS1554664-supplement-Sup_DataSet_6.xlsx-Go_Neuron_MDD-Unnamed_290
Genes (11): ADORA1, CDYL, CNGA1, GRIK3, IVL, LRRK2, MAPK8IP3, PDCD6, RHBDL3, TMC1, TMEM37

Column: NIHMS1554664-supplement-Sup_DataSet_6.xlsx-Go_Neuron_MDD-Unnamed_291
Genes (10): AFG3L2, DNALI1, HIPK1, KCNK3, RYR2, SLC2A2, SMARCA5, SUPT5H, TDG, TRPV6

Column: NIHMS1554664-supplement-Sup_DataSet_6.xlsx-Go_Neuron_MDD-Unnamed_292
Genes (10): ACVRL1, CADPS, CALM1, CFAP100, HNRNPU, KCND3, MEP1B, PPP4R2, PTPN1, SLC39A2

Column: NIHMS1554664-supplement-Sup_DataSet_6.xlsx-Go_Neuron_MDD-Unnamed_293
Genes (10): BSN, DPP9, FEZF2, GRIN3A, LRRC8C, MAP3K12, NKX6-1, SLC39A13, SPICE1, TOMM7

Column: NIHMS1554664-supplement-Sup_DataSet_6.xlsx-Go_Neuron_MDD-Unnamed_294
Genes (10): ADAMTS10, DAPK1, GABPA, GRIK2, KIF15, LRRC8D, RYR3, SLC6A5, UCN, WARS1

Column: NIHMS1554664-supplement-Sup_DataSet_6.xlsx-Go_Neuron_MDD-Unnamed_295
Genes (10): AIMP1, ANO5, CACNB2, CAMK2N2, HTT, IQGAP1, KDM8, MELK, NALF1, RNPEPL1

Column: NIHMS1554664-supplement-Sup_DataSet_6.xlsx-Go_Neuron_MDD-Unnamed_296
Genes (10): ARF6, ASIC3, ATG7, CAPN10, KCNC2, PARN, POC1A, RNF20, SLC9B2, SLC9C1

Column: NIHMS1554664-supplement-Sup_DataSet_6.xlsx-Go_Neuron_MDD-Unnamed_297
Genes (10): AK8, ATAD2, CEP44, KCNK7, MARVELD3, NDUFAF2, PSMB6, SCN3B, SVIP, VDAC1

Column: NIHMS1554664-supplement-Sup_DataSet_6.xlsx-Go_Neuron_MDD-Unnamed_298
Genes (10): CARTPT, CUL5, DDRGK1, ERG, KCNH6, KCNU1, KLK3, PDPK1, RANBP3L, TSC1

Column: NIHMS1554664-supplement-Sup_DataSet_6.xlsx-Go_Neuron_MDD-Unnamed_299
Genes (10): AQP1, CATSPER2, CHRNA9, CREB3L1, GDF9, KSR1, MMEL1, STOX1, YTHDF2, ZNF12

Column: NIHMS1554664-supplement-Sup_DataSet_6.xlsx-Go_Neuron_MDD-Unnamed_300
Genes (10): ASIC5, C12orf76, CELA2A, DCAF13, GRHL3, NDEL1, SCNN1G, SMURF1, SYTL3, TOM1L1

Column: NIHMS1554664-supplement-Sup_DataSet_6.xlsx-Go_Neuron_MDD-Unnamed_301
Genes (10): AUTS2, CACNG2, CNOT7, FCN3, GRIN2B, MYO1A, SLC26A9, SLC30A8, TOB1, WRN

Column: NIHMS1554664-supplement-Sup_DataSet_6.xlsx-Go_Neuron_MDD-Unnamed_302
Genes (9): ABRAXAS2, CATSPER1, CELA3A, ELK4, EPB42, GIGYF2, GPER1, LOXHD1, SKAP1

Column: NIHMS1554664-supplement-Sup_DataSet_6.xlsx-Go_Neuron_MDD-Unnamed_303
Genes (9): CDK5, CHRNA7, CLTC, MAP1A, NPM2, PIGK, RACK1, STIM1, STOX1

Column: NIHMS1554664-supplement-Sup_DataSet_6.xlsx-Go_Neuron_MDD-Unnamed_304
Genes (9): CACNB3, CHAF1B, DNAAF19, GATA6, KCNE3, RAPSN, SLC18A2, TINAGL1, TRIM13

Column: NIHMS1554664-supplement-Sup_DataSet_6.xlsx-Go_Neuron_MDD-Unnamed_305
Genes (9): ANKLE1, ARRB2, CCDC38, KCNC2, MYO5B, ORAI3, PSMA5, RAB12, TTYH1

Column: NIHMS1554664-supplement-Sup_DataSet_6.xlsx-Go_Neuron_MDD-Unnamed_306
Genes (9): AIRE, CEP295, GRIN1, RAB8B, STIM1, TP53, TRIM71, TRPV3, USP21

Column: NIHMS1554664-supplement-Sup_DataSet_6.xlsx-Go_Neuron_MDD-Unnamed_307
Genes (9): ADAMTSL4, ARHGDIA, CEP57, CSNK1E, SAFB, SCN4B, SLC3A2, STXBP4, TPM4

Column: NIHMS1554664-supplement-Sup_DataSet_6.xlsx-Go_Neuron_MDD-Unnamed_308
Genes (9): ANO6, CPLX4, CRTC2, CTNNB1, CTSK, KCNJ4, PLIN5, RPTOR, ZFYVE19

Column: NIHMS1554664-supplement-Sup_DataSet_6.xlsx-Go_Neuron_MDD-Unnamed_309
Genes (9): APOC2, GALR1, KCNA3, KCNV2, LEO1, MAPK4, MINDY1, OR2C1, PWWP3A

Column: NIHMS1554664-supplement-Sup_DataSet_6.xlsx-Go_Neuron_MDD-Unnamed_310
Genes (9): ADAM15, GRB7, IRGM, KCNA2, MC4R, MOBP, MRNIP, NDEL1, SCN11A

Column: NIHMS1554664-supplement-Sup_DataSet_6.xlsx-Go_Neuron_MDD-Unnamed_311
Genes (9): CALHM5, CEBPA, KCNG4, LRWD1, PLEKHA7, PSEN2, SEPTIN2, SIK1, STX3

Column: NIHMS1554664-supplement-Sup_DataSet_6.xlsx-Go_Neuron_MDD-Unnamed_312
Genes (9): AKT1, DYNLRB2, ECSCR, HTR3C, MEIOB, PCLAF, REN, SCG5, SCNN1B

Column: NIHMS1554664-supplement-Sup_DataSet_6.xlsx-Go_Neuron_MDD-Unnamed_313
Genes (9): BCL10, DCTN5, INS, KCNG2, NKX3-1, SCRN3, SLC20A2, STXBP6, TAL1

Column: NIHMS1554664-supplement-Sup_DataSet_6.xlsx-Go_Neuron_MDD-Unnamed_314
Genes (8): CPO, KCNE1, LETM1, ODAD2, PLK1, PRKAA2, PRRT2, STRIP1

Column: NIHMS1554664-supplement-Sup_DataSet_6.xlsx-Go_Neuron_MDD-Unnamed_315
Genes (7): ATP1B1, DIS3L, ENHO, KCNAB1, RBBP4, RHBDD1, SLC26A11

Column: NIHMS1554664-supplement-Sup_DataSet_6.xlsx-Go_Neuron_MDD-Unnamed_316
Genes (8): ARL13B, CPLX1, DUSP10, ECE2, KCNIP1, KCNK9, NFIA, NUDT21

Column: NIHMS1554664-supplement-Sup_DataSet_6.xlsx-Go_Neuron_MDD-Unnamed_317
Genes (8): CORIN, IRS1, JTB, KCNA4, PTK2, RAB8A, REL, SCN9A

Column: NIHMS1554664-supplement-Sup_DataSet_6.xlsx-Go_Neuron_MDD-Unnamed_318
Genes (8): GABRG3, KCNAB3, MYRIP, NCKAP5L, NEUROD1, NLGN1, RAB13, USP53

Column: NIHMS1554664-supplement-Sup_DataSet_6.xlsx-Go_Neuron_MDD-Unnamed_319
Genes (8): C2CD3, GABARAP, GZMA, H3-3A, KCNJ14, NIPA1, P2RY1, PARP1

Column: NIHMS1554664-supplement-Sup_DataSet_6.xlsx-Go_Neuron_MDD-Unnamed_320
Genes (8): ADAMTS19, CACNB4, CCDC88B, CDH2, CNGB3, NLGN2, OSR1, PYGO2

Column: NIHMS1554664-supplement-Sup_DataSet_6.xlsx-Go_Neuron_MDD-Unnamed_321
Genes (8): CALM2, EOMES, HOOK3, KCNK4, KIF5B, MYRIP, PM20D2, SLC30A1

Column: NIHMS1554664-supplement-Sup_DataSet_6.xlsx-Go_Neuron_MDD-Unnamed_322
Genes (8): AGBL3, AKAP13, AXIN2, DENND5B, FABP1, KCNB2, SLC30A1, TPRKB

Column: NIHMS1554664-supplement-Sup_DataSet_6.xlsx-Go_Neuron_MDD-Unnamed_323
Genes (8): AOPEP, BFSP2, CEP120, GRID1, NKX6-1, SLC23A1, STK11IP, SYT9

Column: NIHMS1554664-supplement-Sup_DataSet_6.xlsx-Go_Neuron_MDD-Unnamed_324
Genes (7): ANK2, ATF5, HESX1, KCNS3, KRT19, MINDY3, OTOP3

Column: NIHMS1554664-supplement-Sup_DataSet_6.xlsx-Go_Neuron_MDD-Unnamed_325
Genes (8): CCNA2, CLIC4, FGA, GJC1, HABP2, KCNMB3, KIF5B, ZC3H12A

Column: NIHMS1554664-supplement-Sup_DataSet_6.xlsx-Go_Neuron_MDD-Unnamed_326
Genes (8): ADAM12, BAP1, CKAP2L, FGB, GPR27, KCNG3, OTOP2, PIK3R1

Column: NIHMS1554664-supplement-Sup_DataSet_6.xlsx-Go_Neuron_MDD-Unnamed_327
Genes (8): CALHM3, DNAI2, GRIK1, IMMP1L, LRRC45, PAM, PBRM1, TRH

Column: NIHMS1554664-supplement-Sup_DataSet_6.xlsx-Go_Neuron_MDD-Unnamed_328
Genes (8): CFAP46, EGFR, GJD3, PAMR1, PRKCE, RNF168, TAPT1, TMEM37

Column: NIHMS1554664-supplement-Sup_DataSet_6.xlsx-Go_Neuron_MDD-Unnamed_329
Genes (8): CAPN5, CHD3, DRC3, EPHA1, GRIN2A, H2AZ1, JAGN1, KCNK3

Column: NIHMS1554664-supplement-Sup_DataSet_6.xlsx-Go_Neuron_MDD-Unnamed_330
Genes (8): C2CD2L, CHD7, CNTROB, DOK2, KCND3, SCN5A, ST14, WDR82

Column: NIHMS1554664-supplement-Sup_DataSet_6.xlsx-Go_Neuron_MDD-Unnamed_331
Genes (8): FAM161A, FGG, GGTLC1, LRRC55, PITX2, RSPH9, SACK1A, SLC9C1

Column: NIHMS1554664-supplement-Sup_DataSet_6.xlsx-Go_Neuron_MDD-Unnamed_332
Genes (8): ADAM33, CDK1, CDKN2B, CFL1, FGA, KCNH8, NIPAL4, NIPBL

Column: NIHMS1554664-supplement-Sup_DataSet_6.xlsx-Go_Neuron_MDD-Unnamed_333
Genes (8): CCDC63, CDKN2A, DENND5A, FGB, KCNK7, MMP3, PKHD1, PRIMPOL

Column: NIHMS1554664-supplement-Sup_DataSet_6.xlsx-Go_Neuron_MDD-Unnamed_334
Genes (8): ARV1, BCL2L1, C2CD2L, CGAS, CNDP1, KCNH6, KCNQ3, SHC3

Column: NIHMS1554664-supplement-Sup_DataSet_6.xlsx-Go_Neuron_MDD-Unnamed_335
Genes (8): ADCY5, CHRNA9, CITED2, HAP1, KCNJ12, PRSS23, RPS7, TCF7L2

Column: NIHMS1554664-supplement-Sup_DataSet_6.xlsx-Go_Neuron_MDD-Unnamed_336
Genes (8): KCNK12, MACROD2, PRSS53, PTPRJ, SAP30L, SLC6A19, SPTBN2, SYT12

Column: NIHMS1554664-supplement-Sup_DataSet_6.xlsx-Go_Neuron_MDD-Unnamed_337
Genes (8): ADAMTS12, ATP2A2, BBS1, IQCB1, KCND2, PAK1, RAD21, SNCG

Column: NIHMS1554664-supplement-Sup_DataSet_6.xlsx-Go_Neuron_MDD-Unnamed_338
Genes (8): ADAM8, C1QTNF1, CATSPER1, GPER1, KCNH7, RPS3, TNKS, TRAF6

Column: NIHMS1554664-supplement-Sup_DataSet_6.xlsx-Go_Neuron_MDD-Unnamed_339
Genes (8): ADAM17, ATP2A2, CHRNA7, CLCNKB, FEZ1, KDF1, MAP3K11, SVEP1

Column: NIHMS1554664-supplement-Sup_DataSet_6.xlsx-Go_Neuron_MDD-Unnamed_340
Genes (8): BAIAP2, BRSK2, KCNE3, PLK3, SLC24A3, TAOK2, USP12, WRN

Column: NIHMS1554664-supplement-Sup_DataSet_6.xlsx-Go_Neuron_MDD-Unnamed_341
Genes (8): ANO9, CEP19, CPB1, LEP, NSD1, ORAI3, PFN4, TIRAP

Column: NIHMS1554664-supplement-Sup_DataSet_6.xlsx-Go_Neuron_MDD-Unnamed_342
Genes (8): ADRA2A, AGTRAP, ANKRD2, BBS1, FZD4, GRIN1, SCN10A, TMPRSS11D

Column: NIHMS1554664-supplement-Sup_DataSet_6.xlsx-Go_Neuron_MDD-Unnamed_343
Genes (8): AP3S1, APBB1, BRSK2, CD226, KCNQ5, NPPA, ZDHHC13, ZUP1

Column: NIHMS1554664-supplement-Sup_DataSet_6.xlsx-Go_Neuron_MDD-Unnamed_344
Genes (8): BICD1, CAPZA3, CEP135, KCNIP4, MCTP1, OTULIN, RNF169, SCN4B

Column: NIHMS1554664-supplement-Sup_DataSet_6.xlsx-Go_Neuron_MDD-Unnamed_345
Genes (8): CALHM1, CPAP, DCTN2, EXOC3L1, KCNA3, PRKCB, UCHL1, UCP2

Column: NIHMS1554664-supplement-Sup_DataSet_6.xlsx-Go_Neuron_MDD-Unnamed_346
Genes (8): CACUL1, CKAP5, KCNA2, MMP21, MYADM, PCLAF, RASA3, RIMS2

Column: NIHMS1554664-supplement-Sup_DataSet_6.xlsx-Go_Neuron_MDD-Unnamed_347
Genes (8): CCDC14, EXOC3, HTR3E, PSMA8, PTPN14, SLC25A22, SMAD3, SOX11

Column: NIHMS1554664-supplement-Sup_DataSet_6.xlsx-Go_Neuron_MDD-Unnamed_348
Genes (8): ATOX1, CCDC85B, EXOC7, HTR3D, KCNG2, MBD6, PDE3B, TMPRSS15

Column: NIHMS1554664-supplement-Sup_DataSet_6.xlsx-Go_Neuron_MDD-Unnamed_349
Genes (8): ADAMTS1, CLCNKA, HTR1A, KCNG2, NUDT21, RTTN, SH2D6, TRAK1

Column: NIHMS1554664-supplement-Sup_DataSet_6.xlsx-Go_Neuron_MDD-Unnamed_350
Genes (8): ADAMTS5, ANXA2, CDT1, CETN1, GJA1, PDE2A, SLC9A4, STX19

Column: NIHMS1554664-supplement-Sup_DataSet_6.xlsx-Go_Neuron_MDD-Unnamed_351
Genes (8): CHAF1A, EXOC3L1, HASPIN, KCNE1, KCNK18, RP1L1, USP43, UTRN

Column: NIHMS1554664-supplement-Sup_DataSet_6.xlsx-Go_Neuron_MDD-Unnamed_352
Genes (8): CAPS2, CFAP91, HDGFL2, OTUD6B, PDE4DIP, PTPN11, PTPRK, TPCN1

Column: NIHMS1554664-supplement-Sup_DataSet_6.xlsx-Go_Neuron_MDD-Unnamed_353
Genes (8): BANK1, CTNNB1, DNAH2, NRXN1, PPP1R42, SLC9A9, USP25, ZACN

Column: NIHMS1554664-supplement-Sup_DataSet_6.xlsx-Go_Neuron_MDD-Unnamed_354
Genes (8): AURKB, BCL2L11, CLDN5, H3-4, KCNIP1, KCNJ11, KDM8, SCRIB

Column: NIHMS1554664-supplement-Sup_DataSet_6.xlsx-Go_Neuron_MDD-Unnamed_355
Genes (8): ADIPOQ, CCDC66, KCNA4, MMP16, PTPRR, RBPJ, SPRR4, TRPV2

Column: NIHMS1554664-supplement-Sup_DataSet_6.xlsx-Go_Neuron_MDD-Unnamed_356
Genes (8): ADAMTS3, CD8A, GABRD, KCNJ14, MAFA, PCGF5, PRKD1, PTF1A

Column: NIHMS1554664-supplement-Sup_DataSet_6.xlsx-Go_Neuron_MDD-Unnamed_357
Genes (8): ADAMTSL3, BMI1, CACNB4, HCAR2, NPM1, P2RX2, SEPTIN9, THY1

Column: NIHMS1554664-supplement-Sup_DataSet_6.xlsx-Go_Neuron_MDD-Unnamed_358
Genes (8): ABAT, ANGPT1, CLCN1, FAM110C, ING5, IST1, KCNK4, USP16

Column: NIHMS1554664-supplement-Sup_DataSet_6.xlsx-Go_Neuron_MDD-Unnamed_359
Genes (8): BMP8A, ERCC6L2, FMNL1, GPHRB, HR, KCNB2, TTN, TYSND1

Column: NIHMS1554664-supplement-Sup_DataSet_6.xlsx-Go_Neuron_MDD-Unnamed_360
Genes (8): AP3M1, EXOC7, FOXL2, LRRIQ4, POLR3D, PPEF2, SLC25A18, ZFYVE9

Column: NIHMS1554664-supplement-Sup_DataSet_6.xlsx-Go_Neuron_MDD-Unnamed_361
Genes (8): CEP97, FAM3B, ING2, MMP14, SLC24A5, SLC8A1, TIAM1, TNFAIP2

Column: NIHMS1554664-supplement-Sup_DataSet_6.xlsx-Go_Neuron_MDD-Unnamed_362
Genes (8): ADRA2C, CATSPER4, DNAH14, EEF1A1, GRIN2A, HOXB4, SPPL3, STAT3

Column: NIHMS1554664-supplement-Sup_DataSet_6.xlsx-Go_Neuron_MDD-Unnamed_363
Genes (8): BLOC1S4, C1QTNF12, CALHM6, CEP63, NRG1, RHBDL2, SCN5A, SOX14

Column: NIHMS1554664-supplement-Sup_DataSet_6.xlsx-Go_Neuron_MDD-Unnamed_364
Genes (8): APPL1, ATF5, CEP57L1, CLDN4, CPA2, EFNA5, LRRC55, PCLO

Column: NIHMS1554664-supplement-Sup_DataSet_6.xlsx-Go_Neuron_MDD-Unnamed_365
Genes (8): BRAF, CABCOCO1, CPA5, KCNH8, NF2, PLA2G6, RYR1, SIN3A

Column: NIHMS1554664-supplement-Sup_DataSet_6.xlsx-Go_Neuron_MDD-Unnamed_366
Genes (8): ADAMTS4, BRD3, CACNA1H, CFAP73, DENND5A, PDE4B, SEPTIN5, SKI

Column: NIHMS1554664-supplement-Sup_DataSet_6.xlsx-Go_Neuron_MDD-Unnamed_367
Genes (8): C1QC, CIB1, DUSP2, KCNQ3, MAPT, PWWP2A, RFX6, TRPV1

Column: NIHMS1554664-supplement-Sup_DataSet_6.xlsx-Go_Neuron_MDD-Unnamed_368
Genes (8): CDK1, CHRNG, FNBP1, HSF1, KCNJ12, NCK1, PSMB4, RAB11B

Column: NIHMS1554664-supplement-Sup_DataSet_6.xlsx-Go_Neuron_MDD-Unnamed_369
Genes (8): C1R, CDC25C, DYNC2H1, FOS, KCNK12, PRKN, RAD51D, SCN8A

Column: NIHMS1554664-supplement-Sup_DataSet_6.xlsx-Go_Neuron_MDD-Unnamed_370
Genes (8): ACE, CHD7, IFT140, KCND2, LRRC8B, PPP1R9A, SPATC1, SYN3

Column: NIHMS1554664-supplement-Sup_DataSet_6.xlsx-Go_Neuron_MDD-Unnamed_371
Genes (8): DNAJB13, FFAR3, H2AX, KCNH7, KCNMB2, PIP, USF1, ZNF274

Column: NIHMS1554664-supplement-Sup_DataSet_6.xlsx-Go_Neuron_MDD-Unnamed_372
Genes (8): CACNA1E, DNAH17, FBF1, HDAC3, IRS2, PINK1, SLC24A3, TMPRSS3

Column: NIHMS1554664-supplement-Sup_DataSet_6.xlsx-Go_Neuron_MDD-Unnamed_373
Genes (8): ADAMTS13, CCT8L2, KLHL17, MLLT3, PIP5K1C, SCN10A, SV2A, XRCC2

Column: NIHMS1554664-supplement-Sup_DataSet_6.xlsx-Go_Neuron_MDD-Unnamed_374
Genes (8): ADIPOR1, CNGA1, DYNLT4, FCN2, FFAR4, JMJD1C, KCNQ5, RABL6

Column: NIHMS1554664-supplement-Sup_DataSet_6.xlsx-Go_Neuron_MDD-Unnamed_375
Genes (8): ACE, BLOC1S5, CEBPB, KCNIP4, PCLO, PCSK7, RGPD4, RYR2

Column: NIHMS1554664-supplement-Sup_DataSet_6.xlsx-Go_Neuron_MDD-Unnamed_376
Genes (7): ATOH1, CALHM1, CALM1, CALM3, DYNC1H1, INSC, KCNJ11

Column: NIHMS1554664-supplement-Sup_DataSet_6.xlsx-Go_Neuron_MDD-Unnamed_377
Genes (8): CFAP54, DCD, GRIN3A, HINFP, ITGB2, RASA3, SFI1, SLC18A3

Column: NIHMS1554664-supplement-Sup_DataSet_6.xlsx-Go_Neuron_MDD-Unnamed_378
Genes (7): ATP4B, BRSK1, HYLS1, JOSD2, LRRK2, RYR3, SP3

Column: NIHMS1554664-supplement-Sup_DataSet_6.xlsx-Go_Neuron_MDD-Unnamed_379
Genes (8): BLOC1S3, ITSN2, NALF1, PDE2A, SENP3, SHC1, SLC6A9, TADA2B

Column: NIHMS1554664-supplement-Sup_DataSet_6.xlsx-Go_Neuron_MDD-Unnamed_380
Genes (8): ASIC3, ASRGL1, BLOC1S2, CEP290, FCRL3, KCNK18, NF1, RELA

Column: NIHMS1554664-supplement-Sup_DataSet_6.xlsx-Go_Neuron_MDD-Unnamed_381
Genes (8): DCAF12, KIF19, MYO5A, NOC3L, SH2B2, TPCN1, USP24, VDAC1

Column: NIHMS1554664-supplement-Sup_DataSet_6.xlsx-Go_Neuron_MDD-Unnamed_382
Genes (8): CTRC, DPP4, INSM1, KCNU1, RYR1, SPOUT1, SQSTM1, ZDHHC17

Column: NIHMS1554664-supplement-Sup_DataSet_6.xlsx-Go_Neuron_MDD-Unnamed_383
Genes (8): CACNA1E, FXYD7, GRM7, KCNJ11, KIAA0753, MAML1, PEF1, SMARCC1

Column: NIHMS1554664-supplement-Sup_DataSet_6.xlsx-Go_Neuron_MDD-Unnamed_384
Genes (8): ATP13A5, IFT54, OMA1, PIK3R4, PIM3, SLC26A6, SRSF2, STAT5B

Column: NIHMS1554664-supplement-Sup_DataSet_6.xlsx-Go_Neuron_MDD-Unnamed_385
Genes (8): AQP1, CBX2, DBF4B, DCTN1, FAM3D, MYO6, MYSM1, TRPV2

Column: NIHMS1554664-supplement-Sup_DataSet_6.xlsx-Go_Neuron_MDD-Unnamed_386
Genes (8): CALM1, FXYD6-FXYD2, LEMD3, MAP10, POTEF, RACGAP1, SLC24A5, USP1

Column: NIHMS1554664-supplement-Sup_DataSet_6.xlsx-Go_Neuron_MDD-Unnamed_387
Genes (7): ADA, EXO1, NCSTN, NUP62, SLC4A5, TPCN2, UNC13B

Column: NIHMS1554664-supplement-Sup_DataSet_6.xlsx-Go_Neuron_MDD-Unnamed_388
Genes (8): ASIC5, ATG7, CAMK2N1, CATSPER4, CEP43, CTBP2, PM20D1, SELENOM

Column: NIHMS1554664-supplement-Sup_DataSet_6.xlsx-Go_Neuron_MDD-Unnamed_389
Genes (8): CAPN2, FXYD1, MAPKAPK2, RAG2, RYR1, SELENOT, SPTAN1, TRIM59

Column: NIHMS1554664-supplement-Sup_DataSet_6.xlsx-Go_Neuron_MDD-Unnamed_390
Genes (7): ARL2, ATP2A1, CAPN13, CENPS, DUSP19, ODAD3, SYT15

Column: NIHMS1554664-supplement-Sup_DataSet_6.xlsx-Go_Neuron_MDD-Unnamed_391
Genes (8): ASPH, CTSS, GRIN2B, HAUS3, PDLIM5, PROP1, SLC6A9, SYT3

Column: NIHMS1554664-supplement-Sup_DataSet_6.xlsx-Go_Neuron_MDD-Unnamed_392
Genes (7): ARC, ARL2, CACNA1H, CCNYL1, IHH, NUPR1, UBXN2B

Column: NIHMS1554664-supplement-Sup_DataSet_6.xlsx-Go_Neuron_MDD-Unnamed_393
Genes (7): ANKZF1, FZD5, OPA1, RAB6C, SLC30A10, VAMP2, ZNF683

Column: NIHMS1554664-supplement-Sup_DataSet_6.xlsx-Go_Neuron_MDD-Unnamed_394
Genes (7): ATP1A1, ATXN7, CAPZA2, CCDC13, FOXC2, FOXD1, TRPV1

Column: NIHMS1554664-supplement-Sup_DataSet_6.xlsx-Go_Neuron_MDD-Unnamed_395
Genes (6): ADAMTS9, IFT54, LYN, POLE, SCN8A, TGFBR2

Column: NIHMS1554664-supplement-Sup_DataSet_6.xlsx-Go_Neuron_MDD-Unnamed_396
Genes (7): CPA3, DCTN1, HAUS5, INS, JUN, SLC39A10, TRAT1

Column: NIHMS1554664-supplement-Sup_DataSet_6.xlsx-Go_Neuron_MDD-Unnamed_397
Genes (7): CADPS, DNAAF4, DOC2B, SLC6A17, SPIRE2, ZC3H12A, ZNF354B

Column: NIHMS1554664-supplement-Sup_DataSet_6.xlsx-Go_Neuron_MDD-Unnamed_398
Genes (6): CEP95, EXOC3L4, SENP2, SLC28A3, SPDYA, SUZ12

Column: NIHMS1554664-supplement-Sup_DataSet_6.xlsx-Go_Neuron_MDD-Unnamed_399
Genes (6): BAP1, CAMK2N2, DYNLL2, DYNLT2B, H1-8, KCNMB2

Column: NIHMS1554664-supplement-Sup_DataSet_6.xlsx-Go_Neuron_MDD-Unnamed_400
Genes (5): CCDC183, METAP1, PER1, PRKCD, SLC9A8

Column: NIHMS1554664-supplement-Sup_DataSet_6.xlsx-Go_Neuron_MDD-Unnamed_401
Genes (5): APEH, CACNA1E, GATA2, RICTOR, STIMATE

Column: NIHMS1554664-supplement-Sup_DataSet_6.xlsx-Go_Neuron_MDD-Unnamed_402
Genes (5): CCT8L2, DACT2, PRSS12, TSHZ1, TTLL3

Column: NIHMS1554664-supplement-Sup_DataSet_6.xlsx-Go_Neuron_MDD-Unnamed_403
Genes (5): CNGA1, GNAT3, IL31RA, OTUD4, RCC1

Column: NIHMS1554664-supplement-Sup_DataSet_6.xlsx-Go_Neuron_MDD-Unnamed_404
Genes (5): CASP3, CD302, CDK5, MAPK15, RYR2

Column: NIHMS1554664-supplement-Sup_DataSet_6.xlsx-Go_Neuron_MDD-Unnamed_405
Genes (5): ERAP1, MICAL3, POLR2A, SLC5A3, YWHAZ

Column: NIHMS1554664-supplement-Sup_DataSet_6.xlsx-Go_Neuron_MDD-Unnamed_406
Genes (5): DACT1, ERAP2, GRIN3A, NEUROG1, TMEM141

Column: NIHMS1554664-supplement-Sup_DataSet_6.xlsx-Go_Neuron_MDD-Unnamed_407
Genes (5): KLKB1, MYZAP, PRDX3, RYR3, TNRC18

Column: NIHMS1554664-supplement-Sup_DataSet_6.xlsx-Go_Neuron_MDD-Unnamed_408
Genes (5): CFAP206, NALF1, SHMT2, SPRED1, USP49

Column: NIHMS1554664-supplement-Sup_DataSet_6.xlsx-GO_Astro_AD-intersection
Genes (190): ABCA7, ABCC8, ADIPOR2, AGK, AKAP8L, ALDH1A2, ALS2, ANKIB1, AP2S1, APOE, ARHGAP31, ATP1A2, ATP2B4, ATXN3, AURKA, AZGP1, BAD, CA11, CACNG3, CASP10, CASP8, CASR, CD38, CD44, CD74, CD84, CDC27, CELSR3, CETP, CFH, CFLAR, CFTR, CHKB, CHRNE, CLASP1, CLPTM1, CLU, COX10, COX4I2, CPEB3, CPVL, CRY1, CUL1, CX3CL1, CYBA, CYP26B1, DBNDD1, DCN, DDX54, DHX33, DNMT3B, DPM1, DSG2, DVL2, EDN1, EED, ENPP4, ERCC1, ERLEC1, ETFB, FCGR2B, FERMT2, FGF10, FKBP4, FKBP5, FUCA2, GAB2, GCLC, GIPR, GSTP1, HDAC4, HDAC7, HDAC9, HOXA11, HSP90AA1, HSPB6, IBTK, IFI35, IGF1, IL20RA, INSRR, IRAK3, ISL1, ITGA2B, ITGA3, ITGAL, JAK2, KDM1A, KIF22, KMT2E, KRIT1, LAP3, LASP1, LTF, LUC7L, M6PR, MAPK3, MAPK8IP2, MARK2, MARK4, MCUB, MEF2A, MLXIPL, MSR1, MTMR7, MVP, MYO9A, NCAPD2, NCK2, NDUFAB1, NFYA, NOP58, NOS2, OAT, OPRK1, PAF1, PAFAH1B1, PEX3, PGLYRP1, PGS1, PHACTR3, PHPT1, PICALM, PILRA, PLG, PMM1, POLDIP2, POLR3B, PON1, POU1F1, PRKACA, PRKAR2B, PRKCQ, PRLH, PROM1, PSMC4, PSMC5, PVR, RAB10, RAB7A, RABEP1, RASGRF1, RB1CC1, RBM5, RNASET2, RNF4, ROCK1, SAMD4A, SART3, SBNO2, SCIN, SEC62, SEL1L, SEMA3F, SETD1A, SEZ6, SIRT1, SIRT2, SLC25A3, SLC30A9, SLC38A7, SLC44A1, SLC4A1, SLC4A8, SLC7A2, SNAI2, SNU13, SNX1, SOAT1, SOX8, SPAG9, SPI1, SREBF1, ST6GAL1, TEAD2, TEAD3, THBS4, TIGAR, TNFRSF1B, TREM2, TRIP11, TSEN2, TSG101, UPF1, UTP18, VAMP3, VIM, WAPL, WNT16, ZMYND10

Column: NIHMS1554664-supplement-Sup_DataSet_6.xlsx-GO_Astro_AD-Unnamed_9
Genes (235): AASS, ABCA7, ABCB4, ABCB5, ACACB, ACTN2, ADAM22, AGK, AKAP8L, ALDH3B1, AOC1, AP1M1, AP2B1, APOC1, APOE, ARFGEF1, ARHGAP44, ARHGEF5, ARID4A, ASPM, ATP7B, AURKA, BAD, BAZ1B, BCL3, BPI, BRCA1, BRD1, CA12, CACNA1G, CALCR, CAMKK1, CBL, CBX5, CCDC62, CD244, CD33, CD40, CD44, CD74, CD84, CD9, CDC27, CDC42, CDH3, CDIPT, CFLAR, CHMP2B, CHMP3, CHPT1, CHRNE, CIRBP, CLC, CLPTM1, CORO1A, COX15, COX4I1, CPEB3, CPM, CRY1, CTNNA2, CX3CL1, CYP26A1, CYP26B1, DDX17, DELE1, DERA, DNAH5, DNAJB6, DSG2, DVL2, EDEM1, EED, ELMO2, ELOVL5, EPN1, ERBB3, ERCC1, ESR1, ETFA, FBXL3, FERMT2, FKBP4, FKBP7, FNIP2, FSCN1, FZR1, GAS7, GCFC2, GHR, GIPR, GNAI3, GNB5, GNPNAT1, GRIN3B, GSTZ1, HDAC7, HIF1A, HOXA5, HSP90AA1, HSPB6, ICAM1, IGF1, IP6K2, ISL1, ITGA3, ITGAL, ITGB5, ITPKC, JAK2, KCNN4, KDM7A, KIF1B, KLC3, LRP1, M6PR, MACROH2A1, MAP4K5, MAPK3, MARK4, MBD3, MEOX1, MRE11, MSR1, MTA3, MTMR4, MUSK, MVP, MYOM2, NCAPD2, NCK2, NEFH, NFKBIA, NFYA, NGEF, NR1H3, NUDCD3, NUP160, OPRK1, OSBPL7, PACSIN2, PAFAH1B1, PAG1, PAX2, PAX6, PDK4, PGLYRP1, PGM1, PIAS2, PICALM, PIGR, PKD1, PKN1, PKP2, PLA2G4C, PLCB4, PLEKHG6, PLTP, POLR2B, POLR2E, POU1F1, PPP5C, PRKAR2B, PRKCQ, PRPF6, PSEN1, PSMC5, PVR, PYGM, RAB10, RAB21, RAB7A, RABEP1, RAD51, RAD51C, RAI1, RALA, RANBP9, RASIP1, RB1CC1, RC3H2, RELB, RHOA, ROCK1, RTN2, SAMD4A, SARM1, SCARB1, SCFD1, SEL1L, SETD1A, SIRT1, SLC1A3, SLC22A16, SLC25A17, SLC25A24, SLC4A1, SLC4A11, SLC4A7, SLC4A8, SLC7A2, SMAD7, SNRNP40, SNU13, SNX1, SNX11, SOX8, SPAG5, SPAG9, SPAST, SRF, STK11, STUB1, STX1B, TBC1D22B, TBX5, TEAD3, TEKT2, TESC, TIMP2, TNFRSF12A, TOMM40, TREM2, TRIM9, TSEN34, UFL1, UQCRC1, USF1, VIM, VPS35, WDR37, XYLT2, YAP1, ZC3H3, ZFYVE16

Column: NIHMS1554664-supplement-Sup_DataSet_6.xlsx-GO_Astro_AD-Unnamed_10
Genes (249): ABCA7, ABCC8, ACOX1, ACSL3, ACSM3, ADAM22, ADIPOR2, ADNP, ADSS2, AGA, AGK, AIMP2, AKAP8L, AKR1A1, ALOX5, AP2B1, APOA2, APOA5, APOC1, APOE, ARFGEF1, ARHGEF2, ATG16L1, ATG5, ATP1A2, ATP2B4, AURKC, BAG2, BCKDK, BST1, CABIN1, CACNA2D2, CALCR, CANX, CAPG, CCL28, CD44, CD74, CDC42, CDH1, CEACAM1, CENPQ, CER1, CFLAR, CFTR, CHMP5, CHPT1, CLCA1, CLIP3, CLU, CORO1A, COX15, COX6A2, CPEB3, CPNE3, CPSF1, CREBBP, CRHR1, CST2, CYB561, CYP26B1, CYP27C1, DCN, DDX11, DMC1, DMPK, DNAH1, DNAJC11, DNM1L, DNM2, DNMT3B, DVL2, DYNLL1, EIF4E, ELOVL5, EP300, ERCC1, ERCC2, FBXW7, FCER1G, FCGR2B, FERMT2, FKBP1A, FKBP4, FLT4, FSCN1, GAPDHS, GAR1, GDF15, GHR, GLS, GPX7, GRIN3B, GSTP1, HACD3, HAUS4, HDAC4, HDAC5, HDAC7, HIPK2, HSP90AA1, HSPA5, HYAL2, ICAM1, IGF1, IL17F, IL34, ISL1, ITGA2B, ITGA3, ITGB5, JKAMP, KAT8, KDM5A, KIF1B, KIF1C, KLC3, LATS1, LBP, LHX6, LILRB2, LMCD1, LMO3, LRP11, LSM5, LTF, MACROH2A2, MAPK3, MAPRE3, MARK4, MAVS, MCUB, MED24, MEF2A, MGST1, MNT, MPO, MRE11, MS4A2, MVP, MYH14, MYOC, NCAPD2, NCK2, NDE1, NHERF1, NLRP2, NMU, NOP58, NOS2, NR1H4, NSUN2, NUP50, OPRD1, OXCT1, PAF1, PAFAH1B1, PAG1, PALM, PARK7, PAX2, PDK2, PDK4, PGM1, PHLPP2, PICALM, PIGQ, PIK3R2, PKN2, PKP1, PKP2, PLCH1, POLR2E, POLR3H, POP7, PPARD, PPP2R3C, PPP2R5A, PPP2R5D, PRCP, PRKACA, PRKCQ, PRMT5, PRODH, PSMC4, PTGS2, PTK2B, PYCARD, PYGL, RAB7A, RAD51, RAPGEF2, RBX1, RC3H1, RC3H2, RELB, RGCC, RNF10, ROCK1, RPS6KB1, SCARB1, SCFD1, SCIN, SEZ6, SIRT1, SIX4, SLC14A2, SLC22A2, SLC25A13, SLC39A12, SLC4A8, SLC8B1, SMARCE1, SNAI2, SNAP23, SORL1, SOX8, SPAM1, SPMAP2, SPTLC1, SRF, STAG3, STRADB, STX1B, STX4, SUMO1, TBC1D1, TBP, TGFB1, TGFB2, TGFBR3, TNFAIP3, TOMM40, TREM2, TRIM37, TRPM7, TTC19, TUT4, UBE2I, UGGT1, USE1, USP28, UXS1, WDFY1, WWTR1, XRCC1, XRCC3, ZC3H3, ZNF207
